Paper: PMC7521241
Gene lists read by software from the paper's tables and supplementary files (Rummagene). Names were converted to human gene symbols, whatever the organism studied; row order is not kept.

Column: JCLA-34-e23418-s002.docx-0-Genes; JCLA-34-e23418.nxml--Gene
Caption: (primers Tm and sequences that have been used in co‐segregation were showed in Table. **S1**)  Table S1  Click here for additional data file
Genes (6): NUBPL, RYR2, MYOM1, CACNA1C, TNNI3K, TTN
